Gene lists read by software from the paper's tables and supplementary files (Rummagene). Names were converted to human gene symbols, whatever the organism studied; row order is not kept.

Genes (94): ACTN2 ADAMTS1 ADM ADRB1 ADRB2 APOLD1 ARC ARL4D ARPP21 ATF3 ATXN1L B3GNT2 BDNF BHLHE40 BLOC1S6 BMP3 BTG1 BTG2 C11orf96 CD14 CDC42EP3 CHSY3 CIART CITED2 CITED4 COQ10B CSRNP1 CXCL2 DDIT4L DNAJB1 DNAJB5 DUSP1 DUSP14 DUSP4 DUSP5 DUSP6 DYRK3 EAPP EGR1 EGR2 EGR3 EGR4 EMD ERRFI1 FGFR3 FLRT3 FOS FOSB FOSL2 FRMD6 FZD1 GADD45B GADD45G GPR3 GRAMD1B HMGCR ID2 IER2 IER5 IFRD1 INHBA IRAK2 IRF2BP2 IRS2 JUN JUNB KCNJ2 KCNV1 KLF6 NR4A3 OTUD1 PER1 PIGA PIK3R1 PLAUR PLK2 PLK3 PRDM8 PTGS2 RASL11B REM2 RGS2 RGS4 RHEB RND3 SYT4 TAC1 THBS1 TIPARP TOB1 TRIB1 VGF ZFP36L2 ZNF281
Column: Table_2.XLSX-SD_vs_SHAM-2000-2023_QIAGEN_All_rights_reserved
Caption: found significant enrichment in genes involved in cell death and survival and cell morphology (**Supplementary Table 2**)  Click here for additional data file

Genes (137): ADAMTS1 ADCYAP1 ADM ADRB1 APOLD1 ARC ARL4D ARPP21 ATF3 B3GNT2 BCL2A1 BDNF BHLHE40 BMP3 BOC BTG1 BTG2 C11orf96 CCKBR CD14 CDC42EP3 CHSY3 CIART CITED2 CITED4 COQ10B CSRNP1 CXCL2 DDIT4L DNAJB1 DNAJB5 DUSP1 DUSP14 DUSP4 DUSP5 DUSP6 DYRK3 EGR1 EGR2 EGR3 EGR4 EMD ERRFI1 FBXO33 FBXW7 FLRT2 FLRT3 FOS FOSB FOSL2 FRMD6 FZD1 GADD45G GCNT4 GPR19 GPR3 GRAMD1B HLA-DRB5 HMGCR HS3ST1 ID2 IER2 IER5 IFRD1 IFT22 ING2 INHBA IRF2BP2 IRF2BPL IRS2 JUN JUNB KCNJ2 KCNV1 KCTD16 KDM6B KLF6 KLF7 LBH LONRF1 LRP3 MAFF MAPKAPK5 MAS1 MIDN MKX NEDD9 NFIL3 NFKBID NFKBIZ NPAS4 NPTX2 NR4A1 NR4A3 OSBPL6 OTUD1 OVOL2 P4HA1 PCDH8 PER1 PIGA PIK3R1 PIM3 PLAUR PLK2 PLK3 PLPP6 PRAG1 PRDM8 PRR16 PTGS2 RASL11A RASL11B REM2 RGS2 RGS4 RHEB RND3 RSPRY1 S100A8 SYT4 TBR1 TCF4 TGFB1I1 THBS1 TIPARP TMEM74 TNFAIP6 TOB1 TRIB1 VGF VGLL3 VGLL4 WDR37 ZFP36 ZFP36L2 ZNF281
Column: Table_2.XLSX-SD_vs_Contralateral-2000-2023_QIAGEN_All_rights_reserved
Caption: found significant enrichment in genes involved in cell death and survival and cell morphology (**Supplementary Table 2**)  Click here for additional data file

Paper: PMC10757627
